Paper: PMC11761930
Gene lists read by software from the paper's tables and supplementary files (Rummagene). Names were converted to human gene symbols, whatever the organism studied; row order is not kept.

Column: main.nxml-Table_2-Unnamed_0
Genes (6): MCOLN1 TRPA1 TRPC4 TRPM8 TRPV1 TRPV4
